Gene lists read by software from the paper's tables and supplementary files (Rummagene). Names were converted to human gene symbols, whatever the organism studied; row order is not kept.

Genes (707): AADAT, AAMP, ABAT, ABCG2, ABHD15, ACAA1, ACAD8, ACADS, ACADSB, ACOX2, ACSM2B, ACSM3, ACTA2, ACTL6A, ADAM10, ADAMTS1, ADCY1, ADD3, ADGRA3, ADH1B, ADH6, ADHFE1, ADRA2A, ADRB2, AEBP1, AGXT2, AHNAK, AKAP7, AKR1B10, AKR1C4, AKR1D1, AKR7A2, ALDH1L1, ALDH7A1, ALKAL2, AMIGO2, AMT, ANGPTL6, ANK2, ANK3, ANKRD29, ANKRD35, ANKRD50, ANOS1, ANXA3, AOX1, APCDD1, APOA4, APOLD1, APOM, APP, AQP1, ARHGAP23, ARHGEF3, ARHGEF37, ARL15, ARMCX1, ARMCX2, ARMCX6, ASB13, ASCC1, ASCC3, ASGR1, ASL, ASMTL, ASPN, ATAD3A, ATL1, AZGP1, BACE2, BANP, BCHE, BCKDHA, BCKDHB, BCLAF3, BEX2, BHLHE22, BICC1, BIRC3, BLVRB, BNIP3, BPHL, C12orf75, C16orf95, C1orf198, C1orf35, C7, CACUL1, CAP2, CAPN2, CBS, CBX1, CBX6, CCDC102B, CCDC112, CCDC146, CCDC196, CCDC3, CCDC80, CCL19, CCL2, CCL20, CCL21, CCN2, CCR2, CCS, CD109, CD24, CD93, CDA, CDC42EP3, CDH6, CDKN2C, CENPU, CFDP1, CFTR, CHI3L1, CHMP2A, CHST4, CHST9, CHSY1, CISD3, CLDN10, CLEC14A, CLIC6, CLPP, CLPTM1L, CNDP1, CNTN4, COBLL1, COL12A1, COL14A1, COL15A1, COL16A1, COL1A1, COL1A2, COL3A1, COL4A1, COL4A2, COL5A1, COL5A2, COL6A3, COQ10A, COX7A1, CPSF4, CRAT, CRIM1, CRYAB, CRYBG3, CSGALNACT1, CSNK2A2, CTHRC1, CTNNBL1, CTSK, CTSL, CTTNBP2NL, CXCL12, CXCL6, CYB5D2, CYP2C19, CYP4F11, CYS1, CYSTM1, CYYR1, DCAF11, DCDC2, DCN, DCXR, DEFB1, DEK, DENR, DGAT2, DHRS1, DHRS11, DHRS2, DIS3L, DKK3, DMTF1, DNAJC17, DPT, DSEL, DSPP, DTL, DTNA, DYNC1LI2, EBPL, ECH1, ECHDC2, ECHS1, ECI1, ECI2, ECSIT, ECT2, EEIG2, EFEMP1, EFEMP2, EIF2AK4, ELOVL7, ENKD1, ENOPH1, ENOSF1, ENPP2, ENPP5, EPCAM, EPHA3, EPHX2, ERBIN, ERICH5, ERP29, ETNK2, EXT1, F13A1, F3, FABP4, FAHD2A, FAM117A, FAM13C, FAM151A, FAM169A, FAM221A, FAM241A, FAM3B, FANCI, FAT1, FAXDC2, FBLN2, FBLN5, FBN1, FBXO7, FCGRT, FERMT1, FETUB, FGFR2, FITM1, FKTN, FLNA, FMOD, FPGS, FRMD3, FRMD6, FRZB, FSTL1, FUOM, FXYD1, FZD1, GALK1, GALNT3, GALNT7, GAMT, GCAT, GCDH, GEM, GGACT, GINS1, GJA1, GJB1, GLIS2, GLIS3, GLUL, GLYAT, GLYCTK, GNMT, GNPTAB, GOLPH3, GORAB, GPC3, GPC4, GPER1, GPRASP1, GPS1, GPT, GPX7, GPX8, GRHPR, GRPEL1, GSDMD, GSTA3, GSTZ1, GUCY1B1, GULP1, H4C11, HAAO, HADH, HAGH, HAO2, HDAC2, HDHD5, HEBP1, HEG1, HGF, HIF1A, HINT2, HMCN1, HMGCL, HMGN4, HOGA1, HOMER1, HOXC4, HPN, HPR, HSD17B10, HSD17B14, HSD17B8, HSPA2, HSPA4L, HSPB2, HSPB8, HSPB9, HYI, ICAM3, ID4, IER5, IFFO2, IFI16, IFNGR1, IFRD2, IFT80, IGFALS, IGFBP6, IGFBP7, IL17RC, IL1R1, INPP5F, ITGA6, ITGAV, ITM2A, ITM2B, JAM2, JAM3, JAZF1, KCNJ16, KCNN2, KCTD1, KDELR3, KHK, KIF16B, KIF22, KIF5B, LAMA2, LAMB1, LARP6, LBH, LCAT, LDHB, LDHD, LDLRAD3, LDLRAP1, LHFPL6, LIMA1, LIME1, LIN7A, LIPC, LMCD1, LOXL1, LPAR1, LRRC17, LRRC4C, LRRC57, LTBP2, LUM, LXN, MAB21L2, MACO1, MACROH2A2, MAMDC2, MAOA, MAP1B, MAP1LC3A, MAP2K1, MAP9, MARVELD1, MAT1A, MCAM, MCAT, MCM6, MCM8, MEAF6, MGMT, MGP, MLYCD, MOGAT2, MOSPD3, MOXD1, MPG, MPND, MPST, MRPL37, MRPS18B, MRPS2, MT1F, MT1G, MT1H, MT1HL1, MT1M, MT1X, MT2A, MTCL1, MTFR1, MTHFD2, MTMR2, MTMR3, MUC8, MXRA8, MYL12B, MYOF, NAAA, NAGS, NAP1L1, NBDY, NCAM2, NCK2, NCKAP1, NDEL1, NDN, NDRG2, NDUFV1, NEBL, NES, NETO2, NEURL1B, NEXN, NIBAN1, NIT2, NMNAT3, NOP58, NPR3, NR1H3, NR1I2, NSMCE1, NT5DC1, NTHL1, NTS, NUDC, NUP43, NUSAP1, OAT, OCEL1, OGFOD2, OMD, P2RY14, PAIP2B, PAM, PANX1, PARP16, PAWR, PCBD1, PCBD2, PCDH18, PCLAF, PCOLCE, PCOLCE2, PCSK5, PDE4A, PDGFA, PDGFD, PDZRN4, PECR, PEMT, PEX10, PEX11G, PEX39, PGAP2, PGAP4, PGM1, PHGDH, PID1, PIGC, PIGV, PIH1D1, PIK3CB, PINK1, PIP4P2, PKD2, PKDCC, PKLR, PLAC9, PLAGL1, PLAT, PLCXD3, PLK2, PLP2, PLPP4, PLS3, PMEPA1, PMM1, PMVK, PNMA1, PNP, PODXL, POGLUT3, POLD2, POLD3, POLR3H, PPP1CA, PPP1R14A, PPP1R16A, PPP1R1A, PPP2CA, PPP4R1, PRDX6, PRICKLE1, PRKACA, PRKAR1A, PRODH2, PROM1, PRXL2B, PSMC1, PTGFRN, PTGIS, PTH1R, PTMA, PTPN13, PURA, PVALB, PWWP3B, PXDN, PXMP2, QDPR, QPRT, QSOX1, RAB10, RAB17, RAB37, RAD51AP1, RAMP1, RAPGEF6, RASA1, RASGRP3, RASL11B, RASSF3, RB1, RBP5, RCAN1, RCAN2, RERG, REX1BD, RFNG, RGCC, RGS4, RGS5, RHPN2, RNF180, RNF6, ROBO1, ROGDI, RPS27L, RRM2B, RTN1, RUSF1, RXRA, S100A13, S100A14, S100A6, S1PR3, SACS, SAT2, SEC14L2, SELENBP1, SELENOM, SERPINE2, SERPINH1, SESN1, SETD6, SFRP5, SFT2D3, SFXN2, SGF29, SHISA3, SHTN1, SIGIRR, SINHCAF, SIRT3, SKA2, SLC12A2, SLC13A5, SLC18B1, SLC25A1, SLC25A13, SLC25A26, SLC26A2, SLC27A5, SLC30A7, SLC37A3, SLC38A1, SLC39A5, SLC6A13, SLC71A2, SLC7A9, SLCO2A1, SLFN12, SLIT2, SMAD2, SMARCE1, SMIM1, SMIM3, SMOC2, SMS, SNRNP25, SOD1, SORBS3, SOX9, SPARC, SPIN4, SPINT2, SPON1, SPSB3, SRPX, ST13, STK16, STK39, STK40, STMN2, STON1, STX3, SULF2, SULT1A2, SUSD2, SWAP70, SWI5, SYAP1, SYNM, TACO1, TAGLN, TALDO1, TANC1, TCEA3, TCEAL9, TCF12, TCF4, TENT4A, TESC, TGFB1I1, TGFBI, THBD, THBS2, THOP1, THRSP, THSD7A, THY1, TM9SF3, TMEM106C, TMEM120A, TMEM165, TMEM184B, TMEM200A, TMEM204, TMEM256, TMUB1, TNC, TNFRSF12A, TNS3, TOLLIP, TOP2B, TPM2, TRNP1, TSKU, TTC36, TUBA1A, TUBB6, U2AF1, UBE2NL, UBE2Q2, UBP1, UHRF1, UPB1, USP30, VAPA, VCAN, VEGFC, VOPP1, VPS13C, VPS28, VPS51, VWF, WASF1, WBP11, WDR82, WWC3, XPO5, XPR1, XRCC5, YAP1, YBX3, ZBED5, ZBTB4, ZBTB47, ZBTB48, ZDHHC13, ZEB2, ZFP3, ZFPL1, ZFPM2, ZG16, ZGPAT, ZIC1, ZKSCAN7, ZNF320, ZNF367, ZNF385B, ZNF43, ZNF430, ZNF468, ZNF511, ZNF529, ZNF765, ZNF84, ZWINT
Column: Table2.XLSX-Advanced_NAFLD_DEGs-Unnamed_0; Table2.XLSX-Advanced_NAFLD_DEGs-symbol
Caption: Click here for additional data file

Genes (112): ACAA1, ACAD8, ADAMTS1, ADRB2, ANK2, ANKRD29, ANKRD50, APOLD1, ARMCX2, ARMCX6, BIRC3, C1orf35, CBX1, CCDC112, CCL2, CCL20, CDC42EP3, CHST9, COQ10A, CRYAB, CTNNBL1, CYB5D2, CYS1, DIS3L, DSEL, ETNK2, EXT1, F3, FABP4, FAM117A, FRMD6, FZD1, GALNT3, GEM, GJA1, GJB1, GLIS3, HOXC4, HSD17B10, HSPA2, HYI, IFFO2, IL17RC, KCTD1, KIF22, LARP6, LBH, LPAR1, MACROH2A2, MAP1B, MCAM, MLYCD, MOGAT2, MPND, MPST, MT1M, MTHFD2, NAGS, NETO2, NEURL1B, NIBAN1, NIT2, NMNAT3, NOP58, NPR3, NR1I2, NUSAP1, OGFOD2, PCDH18, PCLAF, PEX10, PEX11G, PIGV, PKD2, PLAT, PMVK, PODXL, POLD2, PPP1CA, PPP1R16A, RAD51AP1, RBP5, ROBO1, ROGDI, S100A14, SEC14L2, SINHCAF, SKA2, SLC25A26, SLC38A1, SLC6A13, SNRNP25, SPINT2, STON1, TAGLN, THBD, THRSP, TMEM106C, TNFRSF12A, TOLLIP, TPM2, TUBB6, UHRF1, USP30, VCAN, VEGFC, ZGPAT, ZNF367, ZNF385B, ZNF430, ZNF765, ZWINT
Column: Table2.XLSX-Common_DEGs-112_common_DEGs; Table3.XLSX-Annotation-MyList; Table3.XLSX-Annotation-Gene_Symbol
Caption: Click here for additional data file

Genes (6): KIF22, NUSAP1, PCLAF, RAD51AP1, UHRF1, ZWINT
Column: fphar-13-823140.nxml--Gene
Caption: plug-in of cytoscape. The top six hub genes in the MCODE cluster1 were selected (**Table 2**)  Hub genes with a high degree of connectivityKIF22ZWINTKIAA0101UHRF1NUSAP1RAD51AP1

Paper: PMC9010788
